Gene lists read by software from the paper's tables and supplementary files (Rummagene). Names were converted to human gene symbols, whatever the organism studied; row order is not kept.

Genes (5): EPAS1 F8 GAPDH VCAM1 VWF
Column: 41598_2025_Article_22400.nxml-Table_2-Genes

Paper: PMC12586515
